Gene lists read by software from the paper's tables and supplementary files (Rummagene). Names were converted to human gene symbols, whatever the organism studied; row order is not kept.

Genes (10): TP53, ESR1, STAT3, PPARG, JUN, TNF, IL1B, INS, IL6, AKT1
Column: pharmaceuticals-18-01111.nxml-Table_2-Name; pharmaceuticals-18-01111.nxml-Table_3-Protein

Paper: PMC12388948
